Paper: PMC5855825
Source: Rummagene, which extracts columns of genes from supplementary tables. Genes are given as human symbols even where the study used another organism, and not in the table's order.

Column: ijms-19-00603.nxml--Gene_Symbol
Caption: data on ECM and ECM-associated proteins from the ECM Atlas [14]. As shown in **Table 2**  ECM and ECM-associated components analysis of NASH fragments by MatrisomeDB 2.0FGAVTNLGALS3LGALS4CTSBSERPINB1SERPINC1
Genes (7): CTSB FGA LGALS3 LGALS4 SERPINB1 SERPINC1 VTN
